Paper: PMC9294370
Gene lists read by software from the paper's tables and supplementary files (Rummagene). Names were converted to human gene symbols, whatever the organism studied; row order is not kept.

Column: fcell-10-916045.nxml--Gene_Symbol
Caption: the gene-expression signature, 63 coding genes and a long noncoding RNA (lncRNA) gene RP11-14N7.2 (**Table 2**)  The gene-expression signature of mesenchymal stem cellsUNC5BADAM12PYCR1ALDH1L2CREB3L1UCHL1PHGDHGPC1SCARF2ENPP1NCS1COL5A3SLIT2PFN2TNFAIP6DCBLD2TNCEDIL3RP11-14N7.2CHPFP4HA2LOXL1TWIST1SNAI2EMILIN1TNFRSF12ACCDC102BPHLDA2C11orf24KDELR3PAPSS2CYGBLOXCERCAMC12orf75CLEC11APLOD2UGDHTUBB2ALOXL2BMP1GPX8RCN3SULF1COL5A1FKBP10TPM2LRRC59CKAP4UACACOL5A2SERPINH1COL6A3PRDX4POSTNTPM1ID3CALUCOL6A1MYDGFFN1COL3A1COL1A1COL1A2
Genes (63): GPC1 EMILIN1 NCS1 CCDC102B FKBP10 RCN3 SCARF2 PRDX4 PFN2 GPX8 DCBLD2 ID3 UCHL1 ENPP1 UGDH TUBB2A PHLDA2 UNC5B SERPINH1 TNFRSF12A UACA ADAM12 P4HA2 SLIT2 POSTN COL5A2 COL3A1 KDELR3 LOXL2 CALU TNFAIP6 LOX CLEC11A CREB3L1 COL1A2 TPM1 PLOD2 SNAI2 CKAP4 COL5A1 CERCAM TPM2 TWIST1 FN1 COL6A3 BMP1 TNC PYCR1 CYGB LRRC59 SULF1 MYDGF COL6A1 CHPF PAPSS2 COL1A1 C11orf24 PHGDH ALDH1L2 LOXL1 COL5A3 C12orf75 EDIL3
